Source: Rummagene, which extracts columns of genes from supplementary tables. Genes are given as human symbols even where the study used another organism, and not in the table's order.

Genes (15): CFAP298 GART HBA1 HOXA11 HYPK IFNAR1 IL10RB IRF1 PI4KB PIP5K1A POLR3K PRPF31 SERF2 SLC22A4 TMEM187
Column: gb-2005-6-8-r64-S3.xls-pol4h8_6inp_qf_S_mg_f500_pval4-Unnamed_20
Caption: file 2 is a table listing PolIIa annotated to known genes. Additional data file **3**  Additional File 3A table listing PolIIa annotated to RefSeq  Click here for file

Genes (15): CFAP298 EEF1A1 EIF4ENIF1 EVA1C EXT1 IFNAR1 MBOAT7 MET PIP5K1A RBM39 RFX5 SLC22A4 SLC22A5 SNX3 STK11IP
Column: gb-2005-6-8-r64-S1.xls-pol8wg16_6inp_qf_S_mg_f500_pval-Unnamed_20
Caption: additional data are available with the online version of this paper. Additional data file **1**  Additional File 1A table listing PolIIa annotated to refGene  Click here for file

Genes (21): CFAP298 EEF1A1 EXT1 FLNA GART HOXA11 HYPK IFNAR1 IL10RB IRF1 LENG1 MAP3K1 MCF2L MECP2 PIP5K1A POLR3K RHBDF1 SERF2 SLC22A4 TMEM187 URB1
Column: gb-2005-6-8-r64-S4.xls-pol4h8_6inp_qf_S_mg_f500_pval4-Unnamed_20
Caption: data file 3 is a table listing PolIIa annotated to RefSeq. Additional data file **4**  Additional File 4A table listing PolII annotated to known genes  Click here for file

Genes (63): AFG1L CATSPER2 CCN2 CFAP298 CLDN12 CPNE1 CRAT DECR2 DKC1 EEF1A1 EHD1 EIF4ENIF1 EIF6 ELL3 ERGIC3 EVA1C EXT1 FLNA G6PD GART GCC1 GDF5 GET1 GMPPA HOXA11 HYPK IFNAR1 IRAK1 LUC7L MBOAT7 MET MFAP1 MIGA2 MTO1 NUP188 PDIA3 PIP5K1A PRICKLE4 PSMB4 PSMD13 PSMD4 PTPA RAD50 RBM12 RBM39 RFX5 RPL10 RPS9 SEC63 SERF2 SERPINB8 SF1 SLC22A4 SLC22A5 SNX3 SON SPAG4 ST7 STK11IP TES TSEN34 TUFT1 URB1
Column: gb-2005-6-8-r64-S7.xls-pol8wg16_norm_S_mg_f500_pval4_k-Supplemental_Table7_List_of_Active_Genes_as_defined_by_PolIIa_at_the_5_end
Caption: a table listing knownGene and RefSeq populations on the ENCODE array. Additional data file **7**  Additional File 7A table listing the PolIIa-defined active gene list  Click here for file

Paper: PMC1273631
